Paper: PMC4345404
Source: Rummagene, which extracts columns of genes from supplementary tables. Genes are given as human symbols even where the study used another organism, and not in the table's order.

Column: srep08635-s2.xls-Sheet2-Unnamed_1
Caption: Supplementary InformationSupplementary File 1
Genes (7): ELF1, TAL1, STAT1, SPDEF, ETS1, ERG, AR
